Gene lists read by software from the paper's tables and supplementary files (Rummagene). Names were converted to human gene symbols, whatever the organism studied; row order is not kept.

Genes (55): THBS1, FBN1, COL18A1, SLIT3, SPON1, PCOLCE, CDH11, COL6A3, LAMA4, BGN, ADAM12, ADAMTS5, COL5A3, COL16A1, EMILIN1, ADAMTS2, SPARC, SPON2, COL3A1, SERPINF1, TIMP3, COL8A1, COL14A1, MMP14, SERPINH1, ITGB5, LAMC1, FBLN1, LAMB1, THBS2, COL5A2, ELN, MMP11, SPARCL1, COL1A1, CTSK, EFEMP2, FN1, COL6A1, COL11A1, COL1A2, DCN, LAMA2, COL6A2, FLRT2, SGCD, COL10A1, HSPG2, MMP2, COL15A1, ITGBL1, COL5A1, NID2, COMP, P3H1
Column: 12885_2018_Article_4772.nxml--Gene_title
Caption: enriched pathways in CAF as demonstrated by the up-regulation of two important collagen isoforms, COL**1**  Modulation of ECM3 genes in CAF vs NF comparison (microarray analysis)COL11A1COL10A1COL1A1COL5A1COL5A3COL15A1COL8A1COL16A1TIMP3BGNMMP11PCOLCEFN1THBS1COL6A3COL1A2FBN1COL5A2DCNLAMC1COL3A1LEPRE1SGCDSERPINH1HSPG2ADAMTS2SPARCCOL6A1COL18A1LAMA4LAMB1NID2EMILIN1COMPCDH11EFEMP2COL6A2LAMA2SPARCL1THBS2SPON2ADAM12ITGB5ITGBL1SERPINF1MMP2MMP14ADAMTS5CTSKCOL14A1ELNFLRT2FBLN1SPON1SLIT3

Paper: PMC6145327
